Gene lists read by software from the paper's tables and supplementary files (Rummagene). Names were converted to human gene symbols, whatever the organism studied; row order is not kept.

Genes (49): PIM1, GNG10, GNG2, HSPA1B, PSMD10, AP3B1, LPL, HLA-E, CYCS, ITPR1, AP1G1, CCL8, SEC61A1, PPP2CB, HLA-G, HLA-DPA1, PROS1, CFB, ODC1, HLA-DMA, PSMD6, MTOR, AVP, TNFRSF1A, ELMO1, PSMA6, RYR1, MSN, HLA-A, PSMD13, C1QC, TRAP1, HFE, MAPK11, VWF, HLA-F, ISG15, ACTN1, JAK1, CEBPB, TIAM1, TFRC, CEBPA, TXNIP, APP, ELK1, NME1-NME2, PIK3CB, HLA-DRA
Column: biomolecules-06-00043.nxml--Inflammation_and_Immune_Response_Associated_Genes
Caption: detected in the microarray by chi-square test. The inflammation/immune response genes are shown in **Table 2**  Inflammation and immune response genes that are differentially expressed between CBA/SIV and SUC/SIV macaques. FC is the fold-change in gene expression between CBA/SIV and SUC/SIV macaquesGeneTXNIPCCL8PROS1HLA-AC1QCCFBHLA-FHLA-GHLA-DRAHLA-HMSNAPPTFRCITPR1MTORJAK1EDG1HLA-EAP1G1PIM1TNFRSF1AELK1PSMA6ODC1NME1-NME2HLA-DPA1GNG10GNG2VWFPSMD10PPP2CBPSMD6SEC61A1CEBPAPIK3CBAP3B1HLA-DMAAVPMAPK11ACTN1ELMO1PSMD13TRAP1LPLCYCSTIAM1ISG15CEBPBRYR1HSPA1B

Paper: PMC5197953
